Gene lists read by software from the paper's tables and supplementary files (Rummagene). Names were converted to human gene symbols, whatever the organism studied; row order is not kept.

Genes (13): IL6, ARG1, PDPN, COL1A2, TREM2, GAPDH, CXCL10, CDKN2A, AGTR1, CDKN1A, SERPINE1, TGFB1, F3
Column: ACEL-24-e70232-s003.docx-2-GENE_NAME

Genes (355): SLC22A23, SLC1A4, ARC, LTBP1, NECTIN4, SCN9A, ADAM12, AR, CMKLR2, MGAT3, PSG1, NHSL2, MANF, SORL1, FAM171B, EPPK1, KCNK3, APOL1, GABRE, SLC6A15, IFI44, ASNS, AMPH, DDR2, RPS6KA2, ETV1, PGF, MYH14, CXCL2, MX2, EDNRA, ANGPTL2, FIBCD1, PLEKHF1, NUDT11, PTX3, PLPP3, MGST2, TPD52, PREX2, TRIB3, ACHE, STC2, OSCAR, CDHR1, DTX4, LRRN4CL, SLITRK5, ACSL5, CASP1, PTPRE, GPAT3, PAX9, FOXL1, PPIF, CALR, SNAI1, PCLO, ST6GAL2, ADAMTS1, TRIM9, ZNF736, KCNJ2, NAP1L3, LOXL4, IGFBP5, CD74, HSPA5, GBP1, EPDR1, PSG4, TRHDE, PLEKHG4B, CPEB4, FN1, CRELD1, LMO4, FICD, NLRP10, NPAS2, SLC16A14, HLA-F, PTGER2, SLC1A3, BMF, DDIT4, PLAAT4, IGSF3, IFI6, NID2, KRT80, PADI4, PTHLH, H4C15, MAP3K7CL, SHC2, HCN4, CXCL1, NSG1, TRIM67, SERPINA1, ABI3BP, OAS3, KANK1, SAMD9, SDF2L1, BCKDHA, VSIR, KRT17, KLF15, ATP6V1C2, FAM20C, NTM, ALDH1A3, CDH4, GOLGA8R, KRT86, SLC7A11, FOXL2, PEG10, CCL26, CLTRN, DUSP6, FST, EYA4, TRPC4, MOCOS, TWIST2, TPBG, PRKACB, ACSS1, CXCL8, SH3TC2, SLC43A1, C21orf91, ZNF608, BEST1, SRGAP3, SHISAL1, STON2, PABPC4L, STC1, SGK2, CD274, CD14, STYK1, HDAC9, ITGA2, SLFN5, TMEM50B, IL21R, KRT34, CRABP2, APCDD1L, NRG2, CLDN1, CCDC80, KHDRBS3, PSG5, ARHGAP8, LONP1, OPN3, PLAC8, CHST15, ADGRE5, ANKRD30B, NCALD, PSG9, ITPKB, CHAC1, MME, HKDC1, KCNJ8, ATP1B2, IFIT2, RMND1, KCNS1, SPRY1, WSCD1, TRIM55, ITIH5, PRSS12, ABLIM1, ZMIZ1, DNAJB9, PDIA4, LY6K, APOL6, ANKEF1, KCTD12, HSP90B1, KLHDC7B, ACTG2, HLA-B, XBP1, KLHDC7A, PHKA1, CRACR2A, SMAD3, ADAMTSL3, BST2, IFI44L, CRISPLD1, ARFGEF3, PRKCE, BNC2, AK5, DNAJC3, LAMA5, CEBPG, F2RL1, ITGA11, SEMA3A, HHIP, EVI5L, ALDH1A2, CNKSR2, RASSF2, S1PR1, STARD4, OAS2, SLC6A9, STAC2, S1PR3, HS3ST3A1, P2RY6, LOX, RASGRP1, ZNF697, LOC102724560, MGST1, MMP2, TNFRSF9, FOS, ID1, ITM2A, RASSF5, ITGA4, CEMIP, BEX2, PCK2, SOX7, FAM89A, SYT1, HAS2, TLR3, DRAXIN, HYOU1, P2RY2, VWF, HOXB6, ADAMTS6, CEACAM1, SHROOM2, AQP3, IL1R1, C4B, KRTAP2-3, ADM2, FA2H, SLC18B1, ABCA3, ZFPM2, CHRM3, SLIT2, FOXG1, ITPKA, IFI27, SPON1, ARRB1, CNNM1, CDH13, TNFRSF1B, CYP26B1, GALNT3, DNER, ZNF385A, TXNIP, CPT1A, MR1, PCSK9, ME1, IL1B, ARHGEF4, MPP4, TENT5A, DHRS3, MSX2, GTPBP2, KRABD1, LRRC4B, AFAP1L2, FAM13C, PTCHD4, TRANK1, GARS1, OAS1, NKX2-5, PCDH10, TTLL1, NOVA1, HTRA1, RRAD, ARRDC4, AUTS2, HIVEP2, DDIT3, NFATC1, CCDC120, ZHX2, GPC4, TRIM34, TLE3, CCL2, SLFNL1, POPDC3, ANKRD33B, KCNH1, FAT4, HERPUD1, DERL3, LGALS9, ABCC2, TREM2, NGFR, SMIM14, INHBE, TMEM63C, NIBAN1, ZKSCAN7, ALDH1L2, PELI2, LMNA, FOXL2NB, CYP1B1, PSG2, CRELD2, LURAP1L, PSAT1, GPC6, SAPCD1, RAB42, SAMD9L, GREB1, ZC3H12A, PIR, SORBS1, SLC35D1, PDPN, NRCAM, ELAVL2, GAD1, BTG2, NHS, EGLN3
Column: ACEL-24-e70232-s001.xlsx-diffexpr_table-gene_id

Genes (357): OSCAR, EYA4, ITPKA, PLEKHG4B, ADAMTS1, ARC, SLC22A23, LY6K, SH3TC2, ANKRD33B, HYOU1, GBP1, ZMIZ1, PHKA1, TWIST2, HOXB6, NHSL2, PTCHD4, PADI4, NID2, TNFRSF9, ZFPM2, TRIM67, P2RY6, HFE, ITPKB, CPT1A, SLIT2, ARFGEF3, F2RL1, ABLIM1, NCALD, KCNS1, CHRM3, RMND1, ALDH1L2, ZKSCAN7, SPON1, PTHLH, EDNRA, FAM20C, FIBCD1, HAS2, STYK1, KCTD12, OAS2, ACSL5, PSAT1, DHRS3, NTM, ARHGAP8, APOL6, CEBPG, NUDT11, ITGA4, ZNF608, KRABD1, PTX3, IL21R, NRCAM, HHIP, SHC2, STON2, FOXL1, TTLL1, ATP1B2, KHDRBS3, DERL3, HCN4, OAS3, ARRB1, CEACAM1, NECTIN4, KRTAP2-3, EVI5L, IFI44, SLC18B1, HLA-F, VWF, FAM89A, HTRA1, ATP6V1C2, DUSP6, STC2, MMP2, KCNH1, SOX7, FOXG1, ZHX2, S1PR1, TRIM55, ADGRE5, BNC2, C21orf91, CHAC1, ALDH1A3, RASSF2, TNFRSF1B, SLC1A3, ADAMTSL3, SAMD9, NFATC1, DRAXIN, ZNF736, KRT34, GABRE, NLRP10, ELAVL2, CNNM1, MOCOS, PSG4, GPC6, TRHDE, PDPN, FAM171B, NPAS2, CXCL8, CXCL2, PTPRE, CCL26, CDHR1, KRT86, TRPC4, LRRN4CL, P2RY2, CEMIP, NGFR, IFI27, BEX2, KANK1, PCLO, GPAT3, PGF, KRT80, HIVEP2, AFAP1L2, RAB42, KLF15, IL1B, PSG2, FA2H, ID1, EGLN3, IL1R1, SEMA3A, CCL2, SLC1A4, LOX, SLC6A15, CRELD1, AQP3, MAP3K7CL, PAX9, NAP1L3, CLTRN, SAMD9L, SERPINA1, OAS1, ACHE, SLC16A14, APOL1, NHS, HKDC1, DNER, MYH14, CALR, ASNS, STAC2, PLAAT4, ABCC2, ANKRD30B, AUTS2, PPIF, IGFBP5, PSG1, PLEKHF1, RASSF5, ARHGEF4, SAPCD1, ME1, KLHDC7A, TMEM50B, IFI44L, ST6GAL2, HSP90B1, CDH13, SYT1, ZC3H12A, EPDR1, AMPH, CRISPLD1, LRRC4B, SNAI1, LURAP1L, FICD, CXCL1, SLC43A1, CPEB4, CCDC80, ZNF697, GOLGA8R, S1PR3, SMAD3, SLFN5, MANF, SHISAL1, HLA-B, FOS, GAD1, HS3ST3A1, TLR3, ANKEF1, CNKSR2, SDF2L1, TENT5A, STC1, CRACR2A, DTX4, ARRDC4, ABCA3, DNAJC3, NKX2-5, INHBE, CD274, KCNJ8, PCDH10, BMF, SORBS1, MME, CD14, PREX2, BTG2, CASP1, TXNIP, XBP1, ADAMTS6, LGALS9, KCNJ2, TPD52, CRABP2, FST, TLE3, SCN9A, KLHDC7B, NSG1, HDAC9, TRIM34, WSCD1, MR1, IFIT2, PCK2, NOVA1, PRSS12, SLC35D1, CHST15, LOC102724560, STARD4, SORL1, ACSS1, MPP4, PSG5, SPRY1, SMIM14, RPS6KA2, MGAT3, ITIH5, GTPBP2, POPDC3, HERPUD1, BEST1, IGSF3, CYP1B1, PLAC8, NRG2, CD74, EPPK1, CYP26B1, PRKACB, ETV1, RRAD, GREB1, FOXL2NB, CRELD2, BST2, CMKLR2, SHROOM2, ITGA11, C4B, ALDH1A2, AK5, ZNF385A, CDH4, AR, TRANK1, RASGRP1, PTGER2, LOXL4, ACTG2, DDIT4, ADAM12, MGST2, CCDC120, ANGPTL2, KRT17, IFI6, PRKCE, LAMA5, LMNA, ADM2, H4C15, SLITRK5, LTBP1, GALNT3, SLC7A11, ABI3BP, SLFNL1, OPN3, DNAJB9, ITGA2, ITM2A, PCSK9, MGST1, PIR, CLDN1, LMO4, TPBG, APCDD1L, KCNK3, TMEM63C, SRGAP3, PLPP3, FN1, TRIM9, FAM13C, NIBAN1, GPC4, HSPA5, MSX2, TREM2, FOXL2, BCKDHA, GARS1, DDIT3, DDR2, SGK2, PEG10, SLC6A9, LONP1, PSG9, TRIB3, PDIA4, PELI2, TSTD1, VSIR, MX2, PABPC4L, FAT4
Column: ACEL-24-e70232-s001.xlsx-diffexpr_table-genename

Genes (38): CASP1, MGST2, OSCAR, HERPUD1, PCK2, CD274, BTG2, MR1, MX2, LGALS9, IL1B, PTPRE, TLR3, IFI44L, SERPINA1, DERL3, SAMD9L, BNC2, TREM2, TRIM34, MMP2, HLA-B, CD14, ZC3H12A, TNFRSF1B, DNAJC3, NFATC1, HDAC9, P2RY6, OAS2, DDIT4, CD74, DHRS3, SORL1, BST2, OAS1, PLAC8, FOS
Column: ACEL-24-e70232-s001.xlsx-Comparison_VENN-HUMAN_DATA

Genes (8): LY6K, TPBG, FAM13C, PSAT1, SPON1, ABI3BP, ADGRE5, HTRA1
Column: ACEL-24-e70232-s001.xlsx-Comparison_VENN-Unnamed_1

Genes (66): CLEC5A, TNFAIP2, HLA-DMB, P2RY12, ACCS, OLFML3, TMEM71, IRF9, LILRA4, CALHM2, IL15, CLEC2B, ARPC1B, LAT2, NFAM1, KCNN4, CORO1A, FRMD4B, ITGAL, FTL, RGS10, TGFBI, CD163, CXCR4, APBB1IP, CNPY3, NAALADL2, A1BG, IL18BP, RNF144B, IFNGR1, TNFRSF14, P2RX1, COLGALT1, PSTPIP1, MS4A6A, PATL2, PLVAP, TLR10, STAG3, PMFBP1, MED12L, RCN3, SAMSN1, GALNT6, NRP2, DHRS9, PLEK, CD53, MS4A4A, LPAR5, UTP6, GNB4, LIPA, GPN3, STXBP2, ALOX15B, RASAL3, CFD, TMCO6, CD180, ZNF660, MSLN, C2, FPR3, VENTX
Column: ACEL-24-e70232-s001.xlsx-Comparison_VENN-Unnamed_2

Genes (32): TNPO1, KPNA6, AAAS, IPO5, NUP50, RANBP2, NUP107, NXT2, UPF2, XPO5, GLE1, SRRM1, RAE1, THOC7, POM121C, DDX19B, SUMO3, XPO6, THOC6, NUP210, NXF1, NUP58, NCBP1, POM121, SAP18, EEF1A1, KPNA1, XPOT, NUP155, SUMO1, KPNA3, PHAX
Column: ACEL-24-e70232-s001.xlsx-Comparison_VENN_2-PATHWAY_hsa03013

Genes (45): CD14, SEC61A1, ITGA2, HLA-E, DYNC1LI1, TAP1, SEC61G, ITGB1, ATP6V0E1, ITGB5, RAB5B, ATP6V1C2, ATP6V1A, TUBB4B, HLA-F, C1R, TUBB2B, HLA-DPB1, HLA-DPA1, HLA-B, ATP6V1H, THBS3, ITGAV, HLA-A, HLA-C, ITGB3, THBS2, C3, TCIRG1, ATP6V0A2, SEC22B, CALR, DYNC1H1, ITGA5, TUBA1B, ATP6V1B2, PIKFYVE, CANX, TUBB3, RAB5C, TAP2, ATP6V1C1, TUBB2A, SCARB1, TLR4
Column: ACEL-24-e70232-s001.xlsx-Comparison_VENN_2-PATHWAY_hsa04145

Genes (47): JAK2, TGFB2, MAPK9, STAT3, AKT2, PLCG2, STAT1, IL1B, PRKCE, FN1, PIK3R1, PRKCZ, COL1A1, PIK3R2, VEGFB, SERPINE1, COL4A1, PRKCD, BAX, PLCB3, MAPK8, CCL2, CDK4, MAPK1, TGFBR2, SMAD3, PLCE1, AGTR1, AKT3, MAPK13, VEGFA, F3, FOXO1, IL6, EGR1, PIK3R3, JUN, NRAS, ICAM1, MMP2, PRKCA, NFKB1, NFATC1, CXCL8, COL4A6, RELA, PLCB4
Column: ACEL-24-e70232-s001.xlsx-Comparison_VENN_2-PATHWAY_hsa04933

Paper: PMC12610945
